Paper: PMC5883016
Source: Rummagene, which extracts columns of genes from supplementary tables. Genes are given as human symbols even where the study used another organism, and not in the table's order.

Column: 41598_2018_23899_MOESM3_ESM.xlsx-Table_S2-Unnamed_5; 41598_2018_23899_MOESM3_ESM.xlsx-Table_S2-Unnamed_17
Caption: Supplementary tables S1-S5
Genes (20): ACTN2, CMPK2, CRAMP1, IFI27, IFI44, IFI44L, IFI6, ISG15, METTL25, MX1, MX2, OAS1, OAS2, OAS3, OASL, RSAD2, SFSWAP, THEMIS2, TNFSF13B, UGDH
